Paper: PMC13781465
Gene lists read by software from the paper's tables and supplementary files (Rummagene). Names were converted to human gene symbols, whatever the organism studied; row order is not kept.

Column: cc9-8-e1520-s001.pdf-1-Unnamed_0
Genes (21): SFTPD, IGFBP3, CXCL12, CCL5, VEGFA, IL6, S100B, ICAM5, CCL2, AGER, NEFL, GFAP, BDNF, TFF3, IGF1, FABP2, ADAMTS13, CD276, GDF15, ICAM1, LCN2
